Paper: PMC11465086
Gene lists read by software from the paper's tables and supplementary files (Rummagene). Names were converted to human gene symbols, whatever the organism studied; row order is not kept.

Column: mmc2.xlsx-Table_ES_1_markers_c0_LPS_Vs_Co-Gene_Expression_Data_1_markers_c0_LPS_Vs_Control_related_to_Figure_5
Genes (2487): A1BG, AAMDC, ABCC1, ABCC3, ABCC4, ABHD17A, ABI1, ABI2, ABLIM1, ABLIM3, ACAA1, ACBD6, ACLY, ACO1, ACO2, ACOX1, ACSL4, ACTB, ACTG1, ACTN1, ACTN4, ACTR2, ACVRL1, ACYP1, ADAM15, ADAM23, ADAM9, ADAMTS18, ADAR, ADARB1, ADD1, ADGRG1, ADGRL4, ADI1, ADIRF, ADK, ADRM1, ADSS2, AFAP1, AFF1, AFF4, AGO3, AHNAK, AHNAK2, AHR, AIF1L, AIMP2, AK3, AK5, AKAP12, AKAP9, AKR1B1, AKR1C3, AKT3, ALDH1A1, ALDH2, ALDH7A1, ALDH9A1, ALKBH7, ALYREF, AMD1, AMOTL2, ANAPC11, ANAPC16, ANGPTL4, ANKRD1, ANKRD12, ANKRD17, ANKRD28, ANKRD50, ANLN, ANO6, ANP32B, ANP32E, ANPEP, ANTXR1, ANXA1, ANXA11, ANXA2, ANXA3, ANXA4, ANXA5, ANXA6, AOPEP, AP1S1, AP1S2, AP2M1, AP3D1, APBB2, APC, APEX1, APH1B, APLN, APLP2, APP, APPBP2, APRT, AR, ARAP3, ARB2A, ARF1, ARHGAP11A, ARHGAP18, ARHGAP22, ARHGAP23, ARHGAP24, ARHGAP29, ARHGAP35, ARHGAP5, ARHGDIB, ARHGEF12, ARHGEF2, ARHGEF28, ARHGEF7, ARID4A, ARID4B, ARID5B, ARIH1, ARL2, ARL2BP, ARL4C, ARL6IP1, ARL6IP5, ARL6IP6, ARL8A, ARLN, ARMC10, ARMCX3, ARMCX6, ARPC1A, ARPC1B, ARPC2, ARPC3, ARPC4, ARPC5, ARPC5L, ART4, ASAP1, ASAP2, ASF1B, ASH1L, ASPH, ASPM, ATAD2, ATAD5, ATE1, ATF4, ATF7IP, ATN1, ATOSA, ATOSB, ATOX1, ATP11A, ATP13A3, ATP1B1, ATP1B3, ATP2B4, ATP5F1A, ATP5F1C, ATP5F1D, ATP5F1E, ATP5IF1, ATP5MC1, ATP5MC2, ATP5ME, ATP5MG, ATP5MJ, ATP5MK, ATP5PB, ATP5PD, ATP5PF, ATP5PO, ATP6AP1, ATP6AP2, ATP6V0B, ATP6V0E1, ATP6V1A, ATP6V1F, ATP6V1G1, ATP8B1, ATRAID, ATRX, ATXN1, ATXN2, ATXN7L3B, AUP1, AURKA, AURKB, AXL, B2M, B4GALT1, BAMBI, BARD1, BAZ2B, BBLN, BBX, BCAR1, BCAT1, BCL10, BCL2L1, BCL2L12, BCR, BDH2, BDNF, BEX3, BEX4, BGN, BIRC3, BIRC5, BLCAP, BLM, BLOC1S1, BLOC1S6, BLTP1, BLTP2, BMAL2, BMP4, BMP6, BMPR2, BMX, BNIP3, BNIP3L, BOD1L1, BOK, BPTF, BRCA1, BRCA2, BRD10, BRI3, BRI3BP, BRIP1, BRIX1, BRK1, BRWD1, BSG, BST2, BTBD1, BTBD2, BTBD7, BTF3, BTG1, BTG2, BTG3, BUB1, BUB1B, BUB3, BUD23, BZW1, C11orf96, C12orf57, C12orf75, C12orf76, C19orf33, C1orf115, C1orf122, C1orf53, C21orf58, C5orf24, C8orf82, C9orf40, CABLES1, CACNG8, CACYBP, CALCOCO1, CALCRL, CALD1, CALHM2, CAMK2D, CAMK2N1, CAMLG, CAMSAP2, CAMTA1, CAPN1, CAPN2, CAPNS1, CAPRIN1, CAPZA2, CAPZB, CARD10, CARD16, CARD19, CARD8, CARHSP1, CAST, CAT, CAV1, CAV2, CAVIN1, CAVIN2, CAVIN3, CBR3, CBX5, CBX6, CCDC106, CCDC18, CCDC186, CCDC25, CCDC34, CCDC50, CCDC6, CCDC85B, CCDC90B, CCDC92, CCDC9B, CCL2, CCL20, CCN1, CCN2, CCNA2, CCNB1, CCNB2, CCND1, CCND3, CCNDBP1, CCNF, CCNG1, CCNI, CCNY, CCPG1, CCSER2, CCT2, CCT5, CD109, CD151, CD274, CD2AP, CD302, CD44, CD46, CD47, CD59, CD63, CD9, CD93, CD99, CDC20, CDC25B, CDC42BPA, CDC42BPB, CDC42EP5, CDC45, CDC50A, CDC6, CDCA2, CDCA3, CDCA4, CDCA5, CDCA8, CDH11, CDH13, CDH2, CDH4, CDH5, CDIP1, CDK1, CDK13, CDK17, CDK2AP2, CDK5RAP2, CDKN2A, CDKN2C, CDKN3, CDT1, CEBPD, CEBPZ, CELF2, CENPA, CENPE, CENPF, CENPH, CENPK, CENPL, CENPM, CENPN, CENPO, CENPU, CENPW, CENPX, CEP55, CEP78, CERCAM, CERK, CFAP36, CFAP97, CFH, CFL1, CFL2, CGNL1, CHAF1A, CHCHD10, CHD2, CHD3, CHEK1, CHIC2, CHID1, CHMP1B, CHMP2A, CHMP3, CHP1, CHPF2, CHURC1, CIP2A, CIRBP, CIRSR, CISD1, CISD2, CIT, CITED2, CITED4, CKAP2, CKAP2L, CKAP4, CKAP5, CKLF, CKS1B, CKS2, CLCN3, CLEC11A, CLEC14A, CLIC3, CLIC4, CLIP1, CLSPN, CLSTN1, CLTA, CLTC, CLU, CMBL, CMIP, CMPK1, CMSS1, CMTM3, CNN2, CNN3, CNPY2, CNTNAP3B, COA5, COL13A1, COL18A1, COL1A2, COL5A1, COL5A2, COL8A1, COLGALT1, COMMD6, COMMD7, COMT, COPA, COPB1, COPB2, COPS2, COPS6, COPS8, COPS9, COPZ2, CORO1B, CORO1C, COX14, COX17, COX4I1, COX5B, COX6A1, COX6B1, COX6C, COX7A1, COX7A2, COX7A2L, COX7B, COX7C, COXFA4, CPA4, CPD, CPLANE1, CPNE1, CPNE3, CPPED1, CPT1A, CRBN, CREB3L2, CREBRF, CRIM1, CRIP2, CRTAP, CRYL1, CRYZL1, CSDE1, CSE1L, CSF3, CSNK1A1, CSNK2A2, CSNK2B, CSRP1, CST3, CSTB, CTDSP1, CTDSP2, CTDSPL, CTHRC1, CTNNA1, CTNNAL1, CTNNB1, CTNND1, CTSA, CTSB, CTSD, CTSS, CTSZ, CTTN, CTTNBP2NL, CUEDC2, CUL5, CUTA, CUX1, CXCL1, CXCL2, CXCL3, CXCL6, CXCL8, CXXC5, CYB5R3, CYBRD1, CYC1, CYCS, CYRIA, CYSTM1, CYTL1, CYYR1, CZIB, DAB2, DAP, DAPK3, DAZAP1, DBF4, DBN1, DBNDD1, DCAF10, DCBLD2, DCTD, DCTN1, DCTN2, DCUN1D5, DDAH1, DDAH2, DDB1, DDIT4, DDOST, DDT, DDX17, DDX21, DDX39A, DDX46, DDX5, DDX60, DEAF1, DECR1, DEK, DELE1, DENND5B, DEPDC1, DEPDC1B, DEPP1, DGUOK, DHCR24, DHFR, DHRS1, DHRS4L2, DIAPH3, DIP2A, DIPK1B, DIPK2A, DIRAS3, DKC1, DKK1, DKK3, DLC1, DLG1, DLGAP4, DLGAP5, DMD, DNAJA1, DNAJB4, DNAJC1, DNAJC4, DNAJC9, DNASE1L1, DNMBP, DNMT1, DNTTIP2, DOCK1, DOCK4, DOCK5, DPP7, DPY19L1, DPYSL2, DPYSL3, DST, DSTN, DTL, DTX3L, DTYMK, DUSP1, DUSP14, DUSP23, DUSP3, DUSP4, DUSP6, DUT, DYNC1H1, DYNC1I2, DYNC1LI2, DYNC2I2, DYNLRB1, DYNLT3, DYSF, EAPP, EBPL, ECH1, ECHDC2, ECI2, ECSCR, ECT2, EDIL3, EDN1, EEA1, EEF1A1, EEF1B2, EEF1E1, EEF2, EFCAB14, EFEMP1, EFEMP2, EFNB2, EGFL7, EGR1, EHD1, EHD2, EHD4, EID1, EIF2A, EIF2AK1, EIF2AK2, EIF2AK4, EIF2D, EIF2S1, EIF3E, EIF3F, EIF3H, EIF3K, EIF3L, EIF4A2, EIF4A3, EIF4B, EIF4G3, EIF4H, EIF5, ELK4, ELOB, EMC10, EMCN, EMG1, EML1, EMP1, EMP2, ENAH, ENC1, ENDOD1, ENG, ENO1, ENSA, EOGT, EP300, EPAS1, EPB41L1, EPHA2, EPHB4, EPHX1, EPM2AIP1, EPN1, EPN2, EPS15, EPSTI1, ERAP2, ERCC1, ERCC2, ERCC6, ERCC6L, ERG, ERG28, ERGIC1, ERGIC3, ERP29, ERV3-1, ESAM, ESCO2, ESYT2, ETFA, ETFB, ETHE1, ETV6, EVA1B, EVI5, EXD3, EXOC5, EXOC6, EXOC7, EXOSC3, EXOSC8, EXOSC9, EXT1, EZH2, F11R, F2R, FAAP20, FABP5, FADS2, FADS3, FAM107B, FAM111A, FAM111B, FAM114A1, FAM117A, FAM120A, FAM133B, FAM162A, FAM171A1, FAM204A, FAM234A, FAM43A, FAM89B, FANCA, FANCB, FANCD2, FANCI, FASN, FAT4, FAU, FBH1, FBL, FBLIM1, FBXL5, FBXO21, FBXO5, FBXO9, FBXW5, FCGRT, FCHO2, FDFT1, FEN1, FEZ1, FEZ2, FGD4, FGD5, FGD6, FGF2, FHIP2A, FHL1, FHL2, FHOD1, FIBP, FILIP1L, FIS1, FKBP10, FKBP11, FKBP1A, FKBP1B, FKBP3, FKBP8, FKBP9, FLI1, FLII, FLNA, FLNB, FLNC, FLOT1, FLOT2, FLRT2, FLYWCH2, FMC1, FN1, FNBP1, FNBP1L, FNDC3B, FNTA, FOS, FOXM1, FOXN3, FOXO1, FOXP1, FRMD4A, FRMD4B, FRMD6, FSCN1, FST, FTL, FUBP1, FUS, FXR1, FYTTD1, FZD4, G2E3, G3BP1, G3BP2, G6PD, GABARAP, GABARAPL1, GABARAPL2, GADD45A, GADD45B, GALNT1, GALNT10, GALNT11, GALNT2, GALNT7, GAMT, GAPDH, GARRE1, GAS2L1, GAS2L3, GAS6, GBA2, GBE1, GBP1, GCC2, GCHFR, GDF15, GDF6, GDI2, GEMIN6, GET1, GFOD1, GFUS, GGH, GGT5, GIMAP7, GINS2, GIPC1, GIPC2, GLCE, GLG1, GLIPR2, GLRX, GLS, GLTP, GLUD1, GMNN, GMPPB, GMPR2, GMPS, GNAI2, GNAQ, GNAS, GNB4, GNG11, GNG12, GNPNAT1, GNS, GOLGA2, GOLGA3, GOLGA4, GOLGA5, GOLGB1, GOLM2, GOLT1B, GORASP2, GPC1, GPRC5A, GPSM2, GPX4, GRB10, GRHPR, GRN, GRSF1, GSN, GSTA4, GSTK1, GSTP1, GTF2H5, GTF2I, GTF3C1, GTSE1, GUK1, H1-10, H1-2, H1-4, H1-5, H2AC20, H2AX, H2AZ1, H3-3A, H3-3B, H4C3, HACD1, HADHA, HADHB, HAPSTR1, HAT1, HAUS8, HAX1, HBP1, HCFC1R1, HDGF, HDLBP, HEBP1, HEBP2, HECTD1, HEG1, HELLS, HELZ, HELZ2, HERC2, HERC4, HERC6, HERPUD1, HES1, HES2, HES4, HEXA, HEXB, HGSNAT, HHEX, HHIP, HIBCH, HIF3A, HIGD2A, HIPK2, HJURP, HLA-A, HLA-B, HLA-C, HLA-E, HMGA1, HMGA2, HMGB1, HMGB2, HMGB3, HMGCR, HMGCS1, HMGN2, HMGXB4, HMMR, HNRNPA3, HNRNPAB, HNRNPC, HNRNPD, HNRNPDL, HNRNPF, HNRNPH3, HNRNPM, HOOK3, HPCAL1, HRCT1, HSD17B12, HSD17B4, HSF1, HSP90AA1, HSPA8, HSPB1, HSPD1, HSPE1, HSPG2, HTRA1, HUWE1, HYAL2, HYI, HYLS1, ICA1, ICAM1, ICAM2, ID1, IDH1, IDH2, IDI1, IDS, IER3, IER5L, IFI16, IFI27, IFI27L2, IFI35, IFI44, IFI44L, IFI6, IFIH1, IFITM2, IFITM3, IFT20, IFT25, IGBP1, IGF2BP2, IGFBP3, IGFBP4, IGFBP6, IGFBP7, IKBIP, IL13RA1, IL18R1, IL32, IL33R, IL6ST, ILF2, ILK, IMPDH2, INAFM2, INCENP, INPPL1, INSIG1, IP6K2, IPO11, IPO7, IQGAP1, IRF2BP2, IRF7, ISCU, ISG15, ISG20, ISOC2, ITFG1, ITGA10, ITGA3, ITGA5, ITGA6, ITGAE, ITGAV, ITGB1, ITGB3BP, ITGB4, ITGB5, ITGBL1, ITM2A, ITM2B, ITPK1, ITPRID2, ITSN1, JAG1, JAG2, JMJD1C, JPT1, JPT2, JUN, JUND, JUP, KANK1, KANK3, KAT6B, KCNAB1, KCNK6, KCNT2, KCTD12, KDELR1, KDELR3, KDM5A, KDM5B, KIAA1191, KIAA1671, KIDINS220, KIF11, KIF13B, KIF14, KIF15, KIF18A, KIF1C, KIF20A, KIF20B, KIF22, KIF23, KIF2C, KIF4A, KIFC1, KLF2, KLF9, KLHDC2, KLHL24, KLHL4, KMT2C, KMT2E, KNL1, KNOP1, KNSTRN, KPNA2, KPNB1, KRT18, KRT19, KRT7, KRT8, KRT80, KTN1, L3MBTL3, LACTB, LAMA4, LAMA5, LAMB1, LAMB2, LAMC1, LAMP1, LAMP2, LAMTOR1, LAMTOR2, LAMTOR4, LAP3, LAPTM4A, LARP4, LASP1, LATS2, LDB2, LDHA, LDHB, LDLRAP1, LDOC1, LEPROT, LGALS1, LGALS3, LGALS9, LIG1, LIMA1, LIMCH1, LIMS1, LIMS2, LMNA, LMNB1, LMNB2, LOXL2, LPCAT2, LPP, LRIG3, LRP10, LRR1, LRRC41, LRRC59, LRRC75A, LRRC8A, LRRC8C, LRRC8D, LSM1, LSM14A, LSM2, LSM5, LSM6, LTA4H, LTAP1, LTBP1, LTBP2, LTBP3, LTC4S, LUZP1, LXN, LY6E, LY96, LYAR, LYL1, LYPD1, LYPLA1, LYPLA2, MACF1, MAD2L1, MAF1, MAGED1, MAGED2, MAGEH1, MAGOH, MAGOHB, MALL, MAN1A2, MAN2B2, MANSC1, MAOA, MAP1B, MAP1LC3A, MAP1LC3B, MAP2K2, MAP3K3, MAP4, MAP4K4, MAPK3, MAPKAP1, MAPRE2, MARCKSL1, MAST4, MASTL, MAVS, MAZ, MBNL1, MBNL2, MBOAT7, MBTPS1, MCAM, MCFD2, MCM10, MCM3, MCM4, MCM5, MCM6, MCM7, MCRIP1, MCTP1, MDFI, MDH2, MDK, MDM2, MECOM, MED13L, MEDAG, MEF2A, MEF2D, MEGF6, MEGF8, MEIS2, MELK, MESD, MEST, METTL25, METTL26, METTL9, MFAP2, MFNG, MGARP, MGAT4B, MGLL, MGP, MGST1, MGST3, MIA3, MICAL2, MICOS10, MICOS13, MIMS2, MIS18A, MIS18BP1, MKI67, MKNK2, MLEC, MLXIP, MMP1, MMP14, MMP2, MMP24OS, MMRN1, MMRN2, MND1, MOBP, MORF4L1, MPDZ, MPG, MPHOSPH8, MPST, MPZL1, MPZL2, MRFAP1, MRPL14, MRPL17, MRPL24, MRPL45, MRPS12, MRTO4, MSI2, MSMO1, MSMP, MSRB2, MSRB3, MT-ATP8, MT-CO1, MT-CYB, MT-ND1, MT-ND4L, MT-ND5, MT1M, MT1X, MT2A, MTA1, MTA3, MTCH1, MTHFD2, MTIF3, MTMR10, MTRES1, MTRF1L, MTUS1, MVB12A, MVD, MVP, MX1, MXD3, MXD4, MXRA7, MYADM, MYBL2, MYC, MYCBP2, MYCT1, MYEF2, MYH9, MYL12A, MYL12B, MYL6, MYL6B, MYL9, MYO10, MYO1C, MYO5A, MYO6, MYOF, MYRIP, MZT1, MZT2A, MZT2B, N4BP2L2, NAA10, NAA38, NACA, NAP1L1, NAPRT, NARF, NASP, NAT14, NAV2, NAV3, NAXE, NBDY, NBEAL1, NBR1, NCAPD2, NCAPD3, NCAPG, NCAPG2, NCAPH, NCAPH2, NCEH1, NCKAP1, NCOA3, NCOA4, NCOR1, NCOR2, NDC1, NDC80, NDRG4, NDST1, NDUFA1, NDUFA10, NDUFA11, NDUFA12, NDUFA13, NDUFA2, NDUFA3, NDUFA5, NDUFA8, NDUFAF3, NDUFAF8, NDUFB1, NDUFB10, NDUFB11, NDUFB2, NDUFB3, NDUFB4, NDUFB5, NDUFB6, NDUFB7, NDUFB8, NDUFC1, NDUFC2, NDUFS4, NDUFS5, NDUFS6, NDUFS8, NECAP2, NECTIN3, NEDD8, NEGR1, NEK2, NEK6, NEK7, NES, NETO2, NEXN, NFAT5, NFIA, NFIB, NFIC, NFKB1, NFKB2, NFKBIA, NFKBIE, NFKBIZ, NHERF2, NHSL2, NIBAN2, NICOL1, NID1, NIFK, NIPBL, NIPSNAP2, NIPSNAP3A, NISCH, NKIRAS2, NKTR, NME3, NME4, NMRK1, NMT2, NNMT, NNT, NOL11, NOLC1, NOP53, NOP56, NOP58, NOS3, NOSTRIN, NOVA2, NPC2, NPDC1, NPEPL1, NPEPPS, NQO1, NR1D2, NR2F2, NR3C1, NRBP1, NRCAM, NRP1, NRP2, NSA2, NSD1, NSD2, NSG1, NT5C3B, NT5DC2, NTHL1, NTMT1, NTN4, NUAK1, NUCB1, NUCB2, NUCKS1, NUCLEOLIN, NUDC, NUDT14, NUDT15, NUDT16L1, NUDT3, NUDT4, NUF2, NUMB, NUP50, NUP62, NUSAP1, NXT1, OAS1, OAS2, OAS3, OAT, OAZ1, OCIAD1, OCIAD2, ODC1, OGT, OLA1, OPN3, OPTN, ORAI2, ORC6, OS9, OSBPL9, OST4, OSTF1, OXA1L, P3H3, P4HB, P4HTM, PA2G4, PABPC1, PABPC4, PACS2, PAICS, PAIP1, PAIP2, PAK1IP1, PAK2, PALLD, PALMD, PAM, PANK3, PAPSS1, PAPSS2, PARP1, PARP14, PARP4, PARP9, PARPBP, PARVA, PAWR, PBK, PBX1, PBXIP1, PCBD1, PCBP2, PCDH10, PCDH7, PCDH9, PCGF2, PCGF5, PCLAF, PCMTD1, PCNA, PCNP, PCNX4, PCSK7, PCYOX1, PDCD2, PDCD4, PDCD5, PDCD6, PDCD6IP, PDGFA, PDHB, PDIA3, PDLIM1, PDLIM2, PDLIM5, PDLIM7, PDP1, PDXK, PDZD11, PEA15, PEAK1, PEAR1, PEBP1, PECAM1, PEDS1, PELI1, PEPD, PERP, PET100, PFDN2, PFDN4, PFDN5, PFKP, PGAM1, PGF, PGLS, PGM2L1, PGP, PGPEP1, PGRMC2, PHACTR2, PHF11, PHF19, PHF3, PHF5A, PHKB, PHLDA1, PHLDA3, PHLDB1, PHPT1, PICALM, PIEZO2, PIF1, PIGS, PIGT, PIK3C2A, PIK3R3, PIMREG, PINK1, PIP5K1C, PIR, PITPNM3, PJA2, PKMYT1, PKN1, PKP2, PLAAT3, PLAC9, PLAT, PLAU, PLAUR, PLCD3, PLD3, PLEC, PLEK2, PLEKHA1, PLEKHO1, PLIN2, PLK1, PLK2, PLK4, PLOD1, PLOD2, PLS3, PLSCR1, PLSCR4, PLVAP, PLXNA2, PLXNA4, PLXND1, PMAIP1, PMEPA1, PNISR, PNKD, PNMA1, PNP, PNPLA2, PNPT1, PNRC1, POC1A, POLA2, POLD3, POLE3, POLR1D, POLR2E, POLR2K, POLR2L, POLR3GL, POLR3K, POMP, PON2, POP7, POSTN, POU2F2, PPCS, PPDPF, PPIA, PPIC, PPIH, PPM1F, PPM1G, PPME1, PPP1R12A, PPP1R13L, PPP1R14B, PPP1R3B, PPP2R1A, PPP2R5C, PPP3CA, PPP6C, PRAF2, PRC1, PRDX2, PRDX5, PRDX6, PRELID1, PRELP, PREPL, PREX1, PRICKLE1, PRIM1, PRKAA1, PRKACB, PRKAG2, PRKAR1A, PRKCA, PRKCH, PRMT1, PRMT2, PRNP, PROCR, PRP4K, PRR11, PRR15, PRRC1, PRRC2B, PRRG1, PRSS23, PRXL2A, PSAP, PSMA3, PSMA7, PSMB2, PSMB4, PSMB7, PSMB8, PSMB9, PSMC3, PSMC3IP, PSMD1, PSMD11, PSMD12, PSMD14, PSMD2, PSMD7, PSME1, PSME2, PSME3, PSMG1, PSRC1, PTAR1, PTEN, PTGES3, PTGR1, PTK2, PTMA, PTMS, PTOV1, PTPN1, PTPN11, PTPN14, PTPRB, PTPRF, PTPRG, PTRHD1, PTTG1, PTTG1IP, PTX3, PUF60, PUM1, PVR, PXDC1, PXN, PYCARD, QKI, QSOX1, R3HDM2, RAB10, RAB11A, RAB11B, RAB13, RAB18, RAB1A, RAB1B, RAB30, RAB33B, RAB3GAP1, RAB4A, RAB5A, RAB5B, RAB6A, RABAC1, RABGGTB, RACGAP1, RACK1, RAD18, RAD21, RAD51AP1, RAI14, RALB, RALGPS2, RAMP2, RAN, RANBP1, RANGAP1, RAPGEF2, RASA1, RB1CC1, RBFOX2, RBIS, RBL1, RBM3, RBM5, RBM8A, RBMS2, RBMS3, RBPMS, RC3H2, RCN1, RCN2, RCN3, RECK, REEP4, RELB, REST, REV3L, REXO2, RFC2, RFC3, RFC4, RFK, RFLNA, RFLNB, RFWD3, RGS10, RGS3, RGS4, RGS5, RHEB, RHOA, RHOB, RHOBTB3, RHOC, RHOD, RHOJ, RHOQ, RIGI, RIOK3, RIT1, RNASE1, RND3, RNF10, RNF11, RNF121, RNF130, RNF144B, RNF181, RNF187, RNF213, RNF217, RNF41, RNF7, RNH1, RNMT, RNPEP, RO60, ROBO4, ROCK1, ROCK2, ROMO1, RORA, RPA2, RPA3, RPAIN, RPAP2, RPGR, RPL10, RPL10A, RPL11, RPL12, RPL13, RPL13A, RPL14, RPL15, RPL17, RPL18, RPL18A, RPL19, RPL21, RPL22, RPL23, RPL23A, RPL24, RPL26, RPL27, RPL27A, RPL28, RPL29, RPL3, RPL30, RPL31, RPL32, RPL34, RPL35, RPL35A, RPL36, RPL36A, RPL37, RPL37A, RPL38, RPL39, RPL39L, RPL4, RPL41, RPL5, RPL6, RPL7, RPL7A, RPL8, RPL9, RPLP0, RPLP1, RPLP2, RPP30, RPS10, RPS11, RPS12, RPS13, RPS14, RPS15, RPS15A, RPS16, RPS17, RPS18, RPS19, RPS2, RPS20, RPS21, RPS23, RPS24, RPS25, RPS26, RPS27, RPS27A, RPS27L, RPS28, RPS29, RPS3, RPS3A, RPS4X, RPS4Y1, RPS5, RPS6, RPS6KA2, RPS6KA3, RPS7, RPS8, RPS9, RPSA, RRAGC, RRAS, RRAS2, RRBP1, RRM1, RRM2, RRM2B, RRP7A, RSF1, RSL24D1, RSRP1, RSU1, RTF2, RTL10, RTL8A, RTL8C, RTN3, RUFY1, RUNX1T1, RWDD1, S100A10, S100A13, S100A16, S100A3, S100A6, SAC3D1, SACK1D, SAMD4A, SAMD9, SAMD9L, SAMHD1, SAP30, SAPCD2, SARAF, SASH1, SASS6, SAT2, SBDS, SCARF1, SCD5, SCFD1, SCLT1, SCN1B, SCOC, SCP2, SCPEP1, SDCBP, SDF2L1, SDF4, SDHC, SDHD, SEC11A, SEC11C, SEC13, SEC14L1, SEC23A, SEC31A, SECISBP2, SECISBP2L, SEL1L3, SELENOF, SELENOM, SELENON, SELENOS, SELENOT, SELENOW, SEM1, SEMA3C, SEMA3F, SEMA6B, SENP6, SERF2, SERINC1, SERINC2, SERINC3, SERPINB6, SERPINE1, SETX, SF3A3, SF3B6, SFXN3, SGK1, SGO1, SGO2, SH2B3, SH2D3C, SH3BGRL, SH3BGRL3, SH3BP4, SH3D19, SH3GLB1, SH3RF1, SH3YL1, SHANK3, SHC1, SHCBP1, SHE, SHISA4, SIGIRR, SIPA1, SIVA1, SKA1, SKA2, SKA3, SKIC3, SKIL, SKP1, SLBP, SLC11A2, SLC12A2, SLC12A9, SLC25A1, SLC25A23, SLC25A29, SLC25A3, SLC25A6, SLC26A2, SLC29A1, SLC2A6, SLC30A9, SLC35D2, SLC38A2, SLC40A1, SLC43A2, SLC7A2, SLC7A7, SLC9D1, SLCO2A1, SLFN12, SLIT2, SLK, SMAD2, SMAP1, SMARCA1, SMARCA2, SMC1A, SMC2, SMC3, SMC4, SMCHD1, SMDT1, SMIM14, SMIM26, SMIM30, SMPD1, SMTN, SMURF2, SNAP23, SNCA, SNCG, SNF8, SNRK, SNRPA, SNRPA1, SNRPB, SNRPD1, SNRPD2, SNRPG, SNRPN, SNTB2, SNX1, SNX13, SNX17, SNX2, SNX3, SNX4, SNX6, SOD1, SOD2, SORBS2, SOX12, SOX18, SOX4, SOX7, SP110, SPAG5, SPARC, SPATA20, SPATS2, SPC24, SPC25, SPCS2, SPCS3, SPDL1, SPINT2, SPOCK1, SPRY2, SPSB3, SPTAN1, SPTLC2, SQLE, SQSTM1, SRM, SRP14, SRPK2, SRPX2, SRRM1, SRSF2, SRSF3, SRSF7, SRSF8, SSB, SSBP4, SSR2, SSR3, SSR4, SSRP1, SSU72, ST13, STAB1, STARD4, STAT1, STAT6, STAU1, STAU2, STC2, STEAP1, STIL, STIP1, STK17A, STK25, STK38L, STK40, STMN1, STMP1, STN1, STOM, STRN3, STX10, STX12, STX3, STX4, STX6, STXBP3, SULF2, SULT1A1, SULT1E1, SUMF1, SUMF2, SUMO1, SUPT16H, SUPT4H1, SVBP, SWAP70, SYCE1L, SYF2, SYNE1, SYNGR2, SYNJ2BP, SYNPO, SYT11, TACC1, TACC3, TACSTD2, TAF10, TAF1D, TAGLN, TAGLN2, TAMALIN, TANC1, TAOK1, TAOK2, TAP1, TAP2, TAPBP, TASOR, TAX1BP1, TAX1BP3, TBC1D4, TBC1D5, TBC1D9, TCAF1, TCEA2, TCEAL1, TCEAL4, TCEAL8, TCEAL9, TCF12, TCF19, TCF25, TCF4, TCF7L2, TCN2, TCOF1, TECPR1, TEDC1, TERF2IP, TEX30, TFAM, TFF3, TFPI, TFPI2, TFPT, TFRC, TGFB1, TGFB1I1, TGFB2, TGFBI, TGM2, THBD, THBS1, THOP1, THRA, THSD7A, TIE1, TIFA, TIMELESS, TIMM10, TIMM8A, TIMM8B, TIMP1, TIMP2, TINAGL1, TIPIN, TJP1, TK1, TKT, TLE1, TLE5, TLK1, TLN1, TLR4, TM2D1, TM4SF1, TM4SF18, TM6SF1, TM9SF2, TM9SF3, TMA7, TMBIM1, TMED3, TMEM106B, TMEM120A, TMEM123, TMEM132A, TMEM134, TMEM141, TMEM14B, TMEM150A, TMEM183A, TMEM219, TMEM230, TMEM237, TMEM243, TMEM256, TMEM263, TMEM43, TMEM50B, TMEM59, TMEM88, TMEM98, TMOD3, TMPO, TMSB10, TMSB4X, TMX4, TNFAIP3, TNFRSF10D, TNFRSF12A, TNFSF12, TNFSF4, TNIP1, TNPO1, TNRC18, TNRC6B, TNS1, TNS2, TOB2, TOMM20, TOMM40, TOMM5, TOMM7, TOP1, TOP2A, TOP2B, TP53I3, TP53INP1, TPGS2, TPM1, TPM2, TPM4, TPP1, TPRG1L, TPRKB, TPST2, TPT1, TPX2, TRA2B, TRAF7, TRAM1, TRAM2, TRAPPC1, TRAPPC2L, TRAPPC6A, TRIM13, TRIM14, TRIM22, TRIM38, TRIM5, TRIM8, TRIOBP, TRIP11, TRIP12, TRIP13, TRIP6, TRMT10C, TRMT112, TROAP, TSC22D1, TSG101, TSPAN14, TSPAN18, TSPAN2, TSPAN5, TSPAN6, TSPAN9, TSPO, TSPYL1, TSPYL4, TST, TSTD1, TTC1, TTC19, TTC3, TTF2, TTK, TTYH3, TUBA1A, TUBA1B, TUBA1C, TUBA4A, TUBB, TUBB4B, TUBB6, TUBG1, TUSC2, TWF1, TWF2, TXN, TXN2, TXNDC17, TXNDC5, TXNIP, TXNRD1, TXNRD2, TYMP, TYMS, U2SURP, UACA, UBA52, UBALD2, UBC, UBE2C, UBE2E1, UBE2H, UBE2L6, UBE2Q1, UBE2S, UBE2T, UBFD1, UBL3, UBL5, UBN1, UBR2, UBR3, UBR5, UBTD1, UBXN1, UBXN4, UBXN6, UBXN7, UCHL1, UFC1, UHRF1, UMPS, UPP1, UQCR11, UQCRB, UQCRC2, UQCRH, UQCRQ, URM1, UROS, USO1, USP1, USP18, USP22, USP34, USP53, USP8, USP9X, UTRN, UVRAG, UXT, VAMP2, VAMP3, VAMP5, VAMP8, VASP, VAT1, VCAM1, VCAN, VCL, VDAC2, VIM, VPS13A, VPS13C, VPS28, VRK1, VSIR, VTI1B, VWF, WASF3, WASHC3, WASHC4, WASL, WBP11, WBP2, WDFY3, WDHD1, WDR1, WDR26, WDR76, WDR83OS, WIPI1, WIPI2, WLS, WNK1, WRAP53, WSB1, WSB2, WWC2, WWP1, WWTR1, XAF1, XPA, XPO1, YBX1, YBX3, YIPF3, YIPF4, YIPF5, YPEL2, YPEL3, YPEL5, YWHAE, YWHAH, YWHAZ, ZBED11, ZBTB18, ZBTB20, ZBTB38, ZBTB4, ZBTB7A, ZCRB1, ZDHHC13, ZDHHC21, ZEB1, ZEB2, ZFAND5, ZFAND6, ZFHX4, ZFP36, ZFP36L1, ZFP36L2, ZFR, ZFYVE21, ZHX1, ZKSCAN1, ZMAT3, ZMIZ1, ZMYM2, ZMYND11, ZMYND8, ZNF148, ZNF175, ZNF185, ZNF277, ZNF32, ZNF33A, ZNF358, ZNF428, ZNF467, ZNF521, ZNF580, ZNF581, ZNF609, ZNF638, ZNF652, ZNF703, ZNHIT1, ZRANB1, ZSWIM6, ZWILCH, ZWINT, ZYX
